Gene lists read by software from the paper's tables and supplementary files (Rummagene). Names were converted to human gene symbols, whatever the organism studied; row order is not kept.

Genes (7): ACADL, ACADVL, CPT2, CRAT, ECHS1, FASN, HADH
Column: v1.xml-Table_1-Gene_ID

Paper: PMC3349072
